Paper: PMC5710143
Source: Rummagene, which extracts columns of genes from supplementary tables. Genes are given as human symbols even where the study used another organism, and not in the table's order.

Column: supp_gad.305987.117_Supplemental_Datafile_S2.xlsx-Sheet1-HUES64_Cobound_genes
Caption: Supplemental Material
Genes (519): HMX3, LRRTM1, STK3, IRX4, EFEMP1, GDNF, COMMD3, MGARP, RIPK4, EBF3, CHRM2, NPR3, PHOX2B, OSR2, SHH, PRRX1, PRPH, SOX21, SLITRK1, EPOP, FOXJ1, PAPPA, MCIDAS, PRAC2, SIX6, SLFN12L, PTCH1, VSX2, GMDS, FOXF1, EMX1, DPF3, TBX1, BCOR, ZSWIM6, CTNNA2, HEY2, HOXD13, GAS1, CCND2, GBX2, HOXC5, GPC6, EHBP1, VAX1, GFI1, SOBP, GFRA1, USP3, DLX6, AGAP2, IRX6, ADAMTS9, CD70, RBFOX1, HAND2, DLX5, HPSE2, OTX1, SEMA6D, SPON1, EMX2, PAX8, CADM1, PCDH17, SCN2B, CNPY1, PKNOX2, ATOH1, RGS20, RFX6, CDH8, TBR1, HTR1B, FOXB1, HHIP, DHH, FZD2, SKIDA1, PCDH19, HOXC4, NEUROD2, MEIS1, TLL1, KCTD1, BARHL1, CCNO, LMO3, EN1, SP9, ZEB2, TBXT, NELL1, MECOM, PAX9, FBN2, SP8, MNX1, KLHL14, BHLHE22, GATA6, EVX1, SKOR1, CNTFR, EBF1, ITGB2, SRCIN1, HELT, EOMES, CYP26A1, CSMD1, ESRRB, NFIA, SLIT2, LMX1A, NAA38, CACNB3, LEF1, ISLR2, CASZ1, PHACTR1, NFIC, ADRA1A, DGKK, OTP, DBX1, KAZALD1, RAET1G, HOXC11, RSPO2, WNT5A, PROX1, GSX2, COL8A1, POU3F2, TNRC18, OLIG2, BMP4, TLX2, UNCX, REV3L, NR4A3, TBX15, PTHLH, MT1M, FGF8, ITPKA, TFAP2A, HSF4, METAP1D, POU3F4, MAFB, ACOXL, PGR, NEUROG2, ANXA2R, VAX2, URAD, INPPL1, SGMS2, GRM7, ZBTB7C, EXT1, TAFA2, ARHGAP21, NRN1, DSC3, AVPR1A, HTR2C, OLIG3, PLEKHG3, NBEA, UNC5C, SOX5, HHEX, MSX1, PHOX2A, ISM1, NTF3, BAHCC1, ZFHX3, WT1, FEZF1, CBX4, FFAR4, TWIST1, TLX1, HOXD11, GRP, NPY, LBX2, HLX, NTNG2, HMX2, HAND1, KDM6B, ESAM, RNF220, MEOX2, NKX2-6, CACNA2D3, MACROH2A2, FGF10, NKX2-5, NXPH4, FOXB2, SIM1, CATSPERZ, FOXD2, SFMBT2, LBX1, EBF4, FGF14, TFAP2E, EPAS1, SLITRK3, FLRT2, S1PR1, GATA3, RAX, LHX2, HTRA1, AFF3, POU4F1, ADGRA2, ST6GAL2, GDF6, SOX17, ZNF503, CDH11, NKX6-1, FOXQ1, CELF4, MLLT3, PCDH8, TMOD1, FLI1, FGF13, FEZF2, SLC18A3, ALX3, TAL1, GATA4, RAI1, MARCKS, BCL9, TBX5, EPHA5, NGFR, ONECUT1, WDR81, CTDSP1, FOXP1, RYR2, TIAM1, COL4A2, NRP2, MSX2, GAD1, TFAP2B, ALX4, GRIK2, CACNB4, MSC, NEFL, SMARCD3, SLITRK5, NRGN, TSPEAR, WNT3, IGF2BP1, GSC, NR5A2, ZIC2, DMRT1, NFATC1, DMRTA2, PRDM6, TCF21, EGR3, GDF7, CYP26C1, GATA2, ISL1, RORB, NKX2-2, TENT5B, HRK, PLXNA4, ZFHX4, DOK6, SCN4B, NKX3-2, BARX2, TMEM255A, PDE10A, LTK, KCNK4, PTPRG, EN2, IRX1, SIX2, COL2A1, LRFN5, KLF5, LHX6, ARX, DUOX2, HOXD9, MAST4, CDKN2A, ZNF703, ADCYAP1, TBX20, MYF6, PTGR3, CPXM1, LARP7, TAC1, GNAS, PITX1, NOL4, SIX3, ELAVL2, PITX2, INSM1, FERD3L, BDNF, TFAP2C, SLC32A1, ZIC1, TCF24, WNT5B, CALCA, FOXL2, OSR1, ZBTB10, CDX2, CHAT, COLEC12, MAPRE2, GALNT2, BARHL2, GRIN2B, GCM2, HOPX, GRM8, EBF2, AUTS2, IRX5, VSIG2, FOXD3, ERBB4, FOXL1, SLFN11, ULBP1, WLS, DLX3, FOXF2, TFAP2D, FOXC2, GSX1, SIM2, VGLL2, FZD1, TEAD1, CSMD3, PTPRN2, MLLT6, LAMB1, NT5E, PRAC1, POU3F3, RUNX1, DLGAP1, NR2F2, CYP26B1, PAX6, LHX4, SOX14, SV2C, AP3B1, WNT2B, ZIC4, ASCL1, DPYSL2, RSRC1, DLX2, FOXP4, TMEM163, TSHZ1, DACH1, PRDM8, COL12A1, IRX3, MIDEAS, NR2F1, DLX1, SLC40A1, LHX5, MT1H, HOXD3, SMARCA2, PRDM13, SSTR1, NFIX, FZD10, NXPH1, HOXC6, BSX, DTX3, KCNJ5, CYP1B1, SHISA3, BHLHE41, ARHGAP36, PAX3, EVX2, CRMP1, FOXA2, EYA4, NAT16, SLC17A6, BARX1, ONECUT2, FOXE1, MPPED2, MN1, RFX4, FEV, TBX18, NID2, DCC, PDX1, ALX1, NEUROG3, SLC11A1, PDGFRA, MAB21L2, EYA2, RALYL, DMRT2, LHX1, MEIS3, LMX1B, PAX7, SATB2, FOXL2NB, HS3ST3B1, MKX, BTG2, ELMOD1, GAD2, FOXD1, NKX2-3, EGLN1, UNC5D, DUOXA2, SHOX2, PCDH10, SIX1, NIN, COXFA4L2, FGF9, ISL2, LAMP5, LRBA, TBX3, GALR2, URM1, RNF157, LHX9, NEUROD1, NFIB, GABRA4, ESRRG, DUSP4, TBX4, FOXP2, HNF1B, FOXG1, PAX5, SOX7, BTNL9, NKX2-1, CDKN2C, DMRT3, WNT10B, MAFA, NXPH2, BMP2, TMEM88, MEGF11, CBLN1, SOX1, DNAJC22, MEIS2, HES7, OTX2, COMMD3-BMI1, ETV5, WNT1, CDKN2B, ZNF516, FGF5, MATCAP2, MAPT, PAX1, PRDM12, CREB5, TBX2, HOXD12, NR2E1, LRRC71, POU4F2, LHX8, ARHGEF25, GATA5, RGS10
